Gene lists read by software from the paper's tables and supplementary files (Rummagene). Names were converted to human gene symbols, whatever the organism studied; row order is not kept.

Genes (6): CCNK, ELK3, FOXA2, HNF1B, MBD1, TOP2B
Column: DataSheet1.pdf-0-Unnamed_0

Genes (8): CCNT1, EP300, FOXA3, HNF4A, NELFB, PARP1, SIRT1, USF1
Column: DataSheet1.pdf-0-Unnamed_2

Genes (6): CCNT2, ETS1, HNF4G, NFKB1, PRKDC, XRCC5
Column: DataSheet1.pdf-0-Unnamed_6

Genes (5): HEXIM2, HNRNPL, NFKB2, SMARCB1, XRCC6
Column: DataSheet1.pdf-0-Unnamed_9

Genes (8): CREBBP, FOS, HNF1A, JUN, ONECUT1, RELB, SMARCC2, TOP2A
Column: DataSheet1.pdf-0-Unnamed_13

Paper: PMC12053179
